Paper: PMC11610572
Source: Rummagene, which extracts columns of genes from supplementary tables. Genes are given as human symbols even where the study used another organism, and not in the table's order.

Column: Supplemental_Tables.xlsx-Table_S1_-_Clinical_TR-Gene
Genes (35): ABCA7, AFF2, AR, ARX, ATN1, ATXN1, ATXN10, ATXN2, ATXN3, ATXN7, ATXN8, C9orf72, CACNA1A, CBL, CNBP, CSTB, DMD, DMPK, FMR1, GLS, HOXD13, HTT, INS, JPH3, NOP56, NOTCH2NLC, PHOX2B, PPP2R2B, PRDM12, RFC1, RUNX2, TAF1, TBP, TCF4, ZIC2

Column: Supplemental_Tables.xlsx-Table_S1_-_Clinical_TR-Disease
Genes (21): ATN1, ATXN1, ATXN10, ATXN3, ATXN7, CACNA1A, CNBP, COL8A2, CSTB, DMD, DMPK, HTT, JPH3, LYST, NOP56, NOTCH2NLC, PAEP, PPP2R2B, TAF1, TBP, TWNK
